Gene lists read by software from the paper's tables and supplementary files (Rummagene). Names were converted to human gene symbols, whatever the organism studied; row order is not kept.

Genes (109): ZNF48, ZCCHC24, XRN2, ZNF473, GREM2, MYH7B, CHRD, TFB2M, COQ10A, MRPL11, SMO, TRH, PI4KA, CYTH2, PHYKPL, ITPKA, LRRC30, ABITRAM, ANKRD63, NARS1, ATP5MC2, RPUSD4, OR1A2, ADAMTSL2, MRPL55, MLLT1, KRT32, CHAT, EXOSC7, SCGB1C1, RBP4, SHARPIN, SLC6A18, EFNA3, HINFP, ZNF282, EFNA4, RABIF, ZNF814, KRT82, RIIAD1, CALML4, RBM8A, FN3K, SLC45A2, GGT1, TEKTIP1, H4C13, PDIA4, TSPYL4, UBASH3A, SLC32A1, GPX7, CAMLG, ANTXRL, PLAGL2, OR8B8, RUNX3, PCDHGA3, TSEN34, GPR150, PDX1, SIGLEC15, MRPL30, BTF3, SV2A, NPPC, MRGPRF, SEMA4B, NANP, PDE10A, CLK4, APOM, BANF1, SNORC, BTBD16, AIM2, GMNC, NR2C2, HDAC10, KRT18, MUCL1, MILR1, FAM216A, STK38, BATF3, SZRD1, BCO1, DAPK2, HOMER2, NAIF1, MCU, BRPF1, MSH4, ACTRT2, IL40, FUCA1, LRRN4, TNRC6B, MIDN, STK32B, PPP1R37, EDDM3B, RNASEH1, SLC6A5, MCRS1, CRYGN, MMP11, KLHL26
Column: 40618_2022_1915_MOESM5_ESM.xlsx-Foglio1-Unnamed_1
Caption: Supplemental Table S3 List of univocal genes obtained by comparing hypo- or hyper-methylated SEMs of cases vs controls Supplementary file5 (XLSX 85 KB)

Genes (1013): EIF2B1, ARHGEF39, PITPNB, FFAR1, ZNF175, RGPD8, ZBTB26, SHD, SLC67A2, TMEM88, L1TD1, TRIM40, DHPS, KCNE3, PRR11, PPP4R2, FAM181B, TGIF2-RAB5IF, SH2D4B, TAS1R2, PDGFRB, DCST1, SMOX, FUT6, SCN10A, OR52E4, DNASE2, GPRIN3, PAQR9, SYCN, SLC6A11, BSDC1, GPATCH8, AGER, FBLN7, CHN1, AGO1, KEL, PSMC6, ZDHHC19, ZNF550, FAM181A, GHR, CNTD1, ARRB1, SBNO1, KXD1, BOK, TM2D2, NDUFAF5, BZW2, PPM1F, LDHAL6A, DNALI1, TSTD1, CFH, TASOR, TWIST2, SLC27A4, SLC13A1, BMAL1, ARF5, CDC73, MEF2A, FAM219B, KRT1, CHAF1B, ACP4, ENAH, TP53INP1, EEPD1, NPLOC4, FREM2, ADNP, DENND2A, TMEM278, KIF15, TNFRSF13B, IPCEF1, CCDC60, PML, ABCB10, PKHD1, DENND4C, WFDC8, WDR36, OR1N1, ZNF816-ZNF321P, BBOF1, SLC29A1, TTC9, ETFA, TMEM186, DDX11, LDB2, ODAD2, CYP27B1, PLA2R1, PIBF1, RNASEH2B, SLAIN2, LYNX1, LIMA1, MTMR3, SYVN1, ADGRL4, AFF4, PLCG2, NANOS2, THAP4, SLC4A4, CAPN12, PRAP1, USP34, MMADHC, BMP10, C1orf87, B4GAT1, HTD2, TLN2, CNTFR, PHKB, PLPP2, F2RL1, KCNE4, HRH1, MYD88, LRRC34, HSF4, IL15, FHL3, C1D, MADCAM1, HAP1, AK3, CA12, LYSMD4, GPR85, CDHR2, SAA1, ZNF732, AKR1A1, SNX20, KHK, MESP2, MASTL, ASPHD1, SMCHD1, MYO6, TMEM145, MAK, TEK, ANKRD65, SLC25A30, FPGT-TNNI3K, ANP32B, CNNM3, S1PR5, FBXL7, PLA2G2E, TLR2, RAPSN, H1-10, POGLUT2, NPY1R, ITGB6, ITCH, SLC6A18, TRAM1L1, KLK11, PECAM1, XIRP1, AARS2, CEACAM6, KLHL38, ITGA3, SMCO4, CDH13, EIF2AK2, GINS2, INTS13, SLC27A2, PET117, SLC22A7, SLC26A4, GNPTG, RAB6D, B3GALT5, ACTC1, CLUL1, NOL4, APBB1IP, KCNAB1, AFG3L2, GJD4, PCDHA13, ADAMTSL2, CAGE1, CCN4, KCNK4, TBC1D22A, SEMA4G, ZNF502, GP9, TOR1A, HERC6, GUCA2B, GFM1, HCFC2, SPINK4, C16orf86, BACE1, CR1, TSPAN32, ERMP1, AIFM2, BMP1, TRIM6, SLC34A3, LRRC43, SPACA4, ALDH3B1, KIAA2013, ESPN, KLC3, APOE, DMXL2, SAYSD1, MROH1, PSMD14, PPP1R14C, FCN1, SLC22A31, PSMG3, RDH14, CARD10, LRRC10B, BTN2A2, LZTS3, STX17, SCARA3, FBXL2, HAGH, GEM, DAP3, STK11, FSHB, DPP4, TPTE, TNNI1, ZNF763, CRLF3, CPLX4, STX8, PURA, ADAMTS9, OTOP1, MYH7B, SAMD12, NUTM1, TMEM38A, PECR, WFDC1, PGM2, CPN2, TRMT6, BRDT, SCN7A, GFM2, RALGAPB, CNOT1, TESPA1, GGT6, GNA11, PPP2R2D, FCRL4, CACFD1, NUPR2, HTR1F, CUL9, NOS2, ST6GALNAC3, ARHGEF25, NPTN, ZFR, ABHD16B, TDP2, ENHO, CEACAM18, FMO4, KRTAP13-1, H4C9, ANKK1, KIF25, ANKRD36C, HSPB2, SPIDR, TSR3, MAPK10, MYOC, ERMARD, GNPDA1, MIOX, COMMD8, DLG5, ALDOB, VPS35, GABRG3, HTR7, OSBPL7, CTRB2, ATG9B, SLC44A1, ZNF284, FBXO41, DPPA5, DMAC2L, DTX3, ITFG2, DGKE, PRSS54, TMEM151B, GPIHBP1, PLIN4, FAIM2, AGBL1, CIZ1, SRP14, ELK4, USP43, REM1, PPP6C, KDF1, HDGFL3, WDR55, UCHL1, LIN28A, PRR19, KPTN, TULP4, VIL1, FRY, ILDR1, TM9SF4, FHOD3, FUBP1, ARMC8, ZNF236, SS18L2, ATP4B, TSPAN3, SCN2A, GPR155, PRDX2, TNIP3, HACD1, PDGFA, METTL8, FAM228A, CSF1, SMARCA4, EID3, MAGEF1, CYP2D6, ZNF571, HAGHL, DIABLO, H2BC15, BLM, GPR15LG, KIF3C, PROZ, CYP2E1, TSLIG3C, SPOCK2, ABI3BP, FOLH1, TAGAP, C3, TPST2, TK1, RFC4, OR52K2, ABRAXAS1, FKTN, ANKRD31, PTGER3, FAXDC2, HRC, ZSCAN26, PLEK2, ANKRD63, NECTIN4, TYR, GDF2, CPA1, THOC7, AK8, PDCD6, SCN3A, HDAC3, DRAP1, N4BP3, SPINT3, TGM5, PAPPA2, RRP1, IKZF5, PDIA5, MYO16, HIPK4, GPNMB, SLC24A2, MYH3, CARNMT1, BRPF3, PHOSPHO2, AFDN, CDSN, H3C4, RAC1, QRSL1, KRT32, CTDSPL, COX7A1, NRAS, TMEM247, ROS1, RAB26, ZNF473, MEX3D, SNRPE, THAP6, NRBP2, IL27, PPA2, ABCA3, CLIC6, MUCL1, QRFPR, PLCL1, MYLK2, CYTL1, IKZF3, SLC15A3, CSF3, TRPC6, HABP2, TMEM26, TTLL9, BRICD5, SLC30A7, MUC20, PPT2, PCDHGA7, TCF15, CABP1, RAP1B, ARIH1, LIM2, PSD3, TIE1, TRIML2, GJB5, EIF1B, SEC14L3, GRIFIN, TRIM52, TMC5, CLDN18, SIDT2, UNC93B1, CFAP77, CLSTN2, LMAN1L, KLHL3, FAXC, AMBN, TOR2A, NOXO1, OPTC, PTGER2, CDH10, PARP15, ACER3, KRTAP13-3, CUBN, PPP1R16A, MBL2, IL18, SRSF12, GANAB, CNTNAP4, IGIP, CLEC2B, VAT1, SAMD15, MOB3C, STRN3, CFAP161, AMDHD2, MRPS11, BIRC7, TFF1, BRD10, SIGLEC9, CDH26, TVP23C-CDRT4, COX4I2, LRIT2, CPNE2, ARHGAP15, AP4M1, PGBD5, KCNN3, SAXO6, LTC4S, RYBP, WDPCP, RMI1, PCDHGB6, AQP6, FBXW7, STAP2, TRAK1, REC114, CSF2, ANXA11, LCN10, TSSK3, PDILT, WFDC2, KIF7, CAPSL, MYO1E, CST6, DNAAF19, CTRC, SOX18, ACTA2, SLC26A3, MYL2, CD151, DOCK10, KLK2, PPP2R3C, GABBR2, NXPH4, RGS3, RSPO3, TATDN3, TAPBPL, MEFV, FXYD6-FXYD2, DPY19L1, CARD11, DEPDC7, NMRAL1, TEKTIP1, CTSE, OTOGL, ITPRID2, MMRN2, IL22RA1, ACER1, CERK, NETO2, CFAP184, DLST, KBTBD12, CNTN1, TSKU, UBXN7, EFCAB11, NTF4, H2BC1, WDR83OS, RTP2, GBA3, LMTK1, HOXA4, RAB42, BZW1, ATG5, DDOST, RGS13, RUFY4, U2AF2, C12orf76, CLEC12B, ABCB11, TXNRD3, OR51G2, RELB, FOXN1, OR1Q1, MEGF8, SLURP1, ZNF454, SLC7A8, CHTF8, NPHP1, TLCD1, TRIM62, DES, CYTH3, ZNF227, TRAM2, SERPINB5, PCDHGA5, KLHL40, GCLC, UBXN10, LAD1, ELF5, MINDY2, KAT6A, NBPF3, EPX, STRIP1, SLC25A47, SLC25A41, GON7, FIBIN, KLC4, TLR5, VSIG2, CHRNB2, MYOG, SUCLA2, CPO, PTPRB, RBAK-RBAKDN, TUSC2, ZNF71, ALG5, MCMDC2, MTFMT, NCOA3, CLEC4G, SRSF5, DENND1B, KCNIP3, RIF1, ANKDD1A, GREM2, SERPINA9, TGM7, DNAJB8, NRIP2, KCTD16, GCNT1, WFDC13, CHP2, CCDC110, CNR2, ZC3H12D, APCDD1L, DDX49, SCN11A, CNGB1, ZNF648, CD4, TRIL, NDST1, SCAPER, PKN2, GABRR3, OLFML2A, IL1R1, GOLGA7, PCED1A, SAR1A, S100A10, SNAPC5, AKNA, CCDC89, WDR18, FN3K, ZNF641, NUP214, KBTBD4, UROC1, SLC51A, KIFC2, SLC35G1, MYCT1, TFF2, CALCOCO2, MOCS1, ARHGEF18, XBP1, FIP1L1, SLC45A2, SYNE1, CHRNG, TMA7, SMAD9, NUDCD1, SHLD1, LELP1, ZDHHC17, IFITM3, KCNJ5, HSH2D, PWP2, ANKRD12, VWDE, ZNF37A, MYO18B, MLLT6, NXNL2, MTG1, TAS1R1, EMC4, LRRC42, PRR23A, ARL6IP4, FTCD, OXCT1, NXNL1, OR11L1, WNK1, ZSWIM7, DNAJB5, GCSAM, ZBTB12, FXYD4, APELA, JAKMIP2, SLC36A2, CHRM5, TFPT, TMPO, TOR3A, CCDC50, GLS2, ALKBH2, CDHR5, PCOLCE, TBK1, SBDS, SPHKAP, GARIN1B, EWSR1, ITGAV, IQCF1, PRR22, ABHD12B, CALR3, ABCA13, EPHX4, DPH6, BAGE, HMGA2, RHOT2, GTF2H5, ERICH5, PKDCC, PCDHB2, TIGAR, PALM, RESP18, PKD2L1, RFPL2, TRIM72, TKFC, FBXL14, METTL5, RP1L1, PADI6, PRM1, P2RX1, CD300A, GDAP1L1, SIRT3, PCDHB14, RHOT1, MPDZ, NLRP7, CTCFL, SLC12A8, AMACR, ZNF100, HLTF, SCAI, MOXD1, TLE6, ZNF30, CXCL3, PRKN, CLDN15, TMIE, PCDHGA2, C2orf15, SLC18A1, ALKBH1, INSRR, GPR148, DLD, FKBP9, SCN5A, NKX6-3, KRT72, CGA, TMEM9B, NIPAL2, C15orf61, SMYD2, MINDY1, LDLRAD3, PLA2G2C, ZBED3, GPAT2, GOLGA6A, FAM107B, ZNF624, ANKRD13C, PCDHA3, ZNF843, WDR20, NEUROD6, IGFL3, CYP8B1, SLC6A20, TANC2, HSPB6, LDHD, PHYH, EHF, CPSF3, MROH9, ETV3L, PPP1R14A, BLOC1S4, RETREG3, KISS1, CLDN22, LHFPL7, NACC1, ZG16, OGFOD1, SH3BP1, PINX1, CFAP221, CHI3L2, ANKRD37, SEMA3F, CNTNAP5, EMILIN3, FCHSD2, SLC2A14, MT1B, GPR27, ZNF611, CCDC178, POLD1, FRAT1, CAPN13, DRC1, COL26A1, ELANE, TBC1D5, BAG1, SLC5A11, SP2, SMAP2, LAMB3, SRL, SMIM35, KIF27, SLC38A6, CCL17, APBB2, TEP1, THUMPD1, ZBTB24, PCDHGB5, DCUN1D2, KRT9, PPP2R3A, RAB17, SAMD3, DEF8, DTHD1, BTF3L4, PCDHGB7, ASCC1, CHRAC1, NOVA1, KLRG1, TXNDC16, COL9A1, TUBGCP6, SFTA2, HSD17B6, CEP126, FRS2, MT1E, HLA-DPB1, LIFR, NRL, ZNF440, C18orf63, FEZ1, REEP4, PCDHB10, S100A14, STXBP2, RP1, KCNJ11, SLC2A8, CNTNAP2, POR, DUS1L, SFTPB, SEBOX, C1QTNF1, MTRES1, ITGB3BP, PTGDR2, OSGEPL1, COG1, NLK, ABCG5, CARD19, ERCC4, ATN1, PRSS41, GNAI1, SLC46A1, AP4B1, ATP6V1E2, PCDHB4, SPATA31E1, PLA2G2F, PCDHGB4, KRTAP24-1, CHST13, MEI4, CNIH1, ARFGEF1, ANKRD34B, OR1G1, MRPS30, FER1L6, TANK, LAMTOR3, CD1E, DGAT1, SLC49A3, APOBEC3F, NCOR1, H3-4, ZBP1, CDR2L, SPSB2, DERA, SH3BP5, TUBB4B, CLPX, FRMD6, PCDHGA4, NACAD, GABRA6, IGSF10, WDSUB1, ALDH4A1, MYL3, GPR162, MALL, SMAD3, TLCD2, CFAP298-TCP10L, EML6, CHRD, SRSF8, RNF185, USH2A, MINAR2, BIRC5, PABPC3, CD80, CCL1, CMKLR1, CORO6, TLCD4, ARHGAP24, SLC25A15, SULT2B1, TMCC1, DYRK2, PPM1N, AQP2, FOXI1, LHFPL3, DPF2, ABCC8, PTGER1, TAS1R3, GPATCH2, MTUS2, ZNF506, ERF, ZNF700, BRAP, ZNF740, MPND, KCTD19, BTC, ADGB, OR11A1, PKNOX2
Column: 40618_2022_1915_MOESM5_ESM.xlsx-Foglio1-Hyper-methylations
Caption: Supplemental Table S3 List of univocal genes obtained by comparing hypo- or hyper-methylated SEMs of cases vs controls Supplementary file5 (XLSX 85 KB)

Genes (214): TDRD15, MMD2, LRRC66, LRCH4, ITGB3, PKLR, LTBP1, SLC47A2, KIT, ANAPC2, C1QTNF6, METTL21C, PLEKHN1, RHPN2, TEKTL1, ASB6, CIMAP1C, CERS5, SVOPL, TNNC2, NRAP, SLC15A2, GMCL2, SIRPB2, GCK, KRT27, QTRT1, ZFYVE21, USP18, TLR9, KCNH1, CLDN4, CRYBG3, EREG, DDX39B, C10orf120, PKP2, FCER1G, SULT1A1, REEP5, TNFRSF18, CHGA, NEIL1, ZNF566, TMUB1, TMEM119, IFI35, SPATS1, ATPSCKMT, TMEM273, TMPRSS7, SEC61B, CRAMP1, CNTNAP1, SH3GL1, GUCA2A, NPBWR2, VN1R3, OAZ3, OR4C46, KRT74, OR4K17, DENND5B, CD109, ZNF683, ZYX, EEIG1, MRAP, TSSK1B, TMEM74B, PREB, NIBAN2, HEXIM2, UTP18, PEX16, DENND6B, MEIOB, THSD4, ALG12, TP53I3, SPP2, FOLR2, ZNF44, TBC1D13, BCAT2, PROM2, PLD4, AGR3, VENTX, GPR45, MYO7B, LCN8, INAFM2, C6orf120, ELF3, ISLR, SLC5A8, CHRDL2, EVA1B, ACP5, EGFL8, LTB4R2, GLP2R, SGIP1, HIGD1B, GOLGA7B, TMEM130, CLEC3B, MATCAP1, CACNA1S, TJAP1, PLA2G4E, GPR62, NCOA6, CYP2J2, SH2D3A, CATSPERQ, OPN4, IL2RB, PFN3, CCDC185, LRRC25, SH3TC2, COL10A1, RTN2, QRICH2, CD72, TIMD4, KRT5, TMPRSS13, RNF2, TMEM101, KIAA0753, C1QB, EMILIN1, CKM, C18orf21, GSDMB, AQP12B, TNNI3, CAMK2A, FZD9, CD14, MARVELD1, C16orf82, ADCY3, GPR25, ATP2C2, TMEM14C, KRT82, KRT23, SPEM2, PCDHA6, OCLN, SLFN12, ECI1, PYGB, EFTUD2, ZNF234, CYP11B1, COL14A1, LIPE, IFITM5, TATDN2, DLX2, RNF208, POU5F1, AQP9, C1RL, MAD2L1BP, PPP1R3D, C11orf16, CHRNA10, IL6, ARFRP1, PYCARD, PIGR, ADRB3, MAT1A, SHC1, TLN1, ANKRD60, CPA4, OR10W1, SLC28A1, UBQLNL, SMR3B, PSD4, DGCR8, GPBAR1, PPY, CHRM4, RBP3, ZBTB8A, DRD1, GPD1, ABHD1, SLC22A12, CXCL16, DNAJC17, C1orf167, PADI1, RXFP4, ZNF135, SERPINF1, CLDN19, PTGIR, FRG1, ENPP6, NAV3, MAPK8IP1, STMN2, RLBP1, POU4F3
Column: 40618_2022_1915_MOESM5_ESM.xlsx-Foglio1-Unnamed_4
Caption: Supplemental Table S3 List of univocal genes obtained by comparing hypo- or hyper-methylated SEMs of cases vs controls Supplementary file5 (XLSX 85 KB)

Genes (17): GABRG1, DEFB115, PCDHB11, TAS2R20, PCDHB9, RLN1, KRTAP5-3, LY96, SLFN12, SERF1B, PCDHB15, IDO1, MBOAT4, RASSF9, OR9G1, CEACAM3, AMBN
Column: 40618_2022_1915_MOESM4_ESM.xlsx-Genes-symbol
Caption: Supplemental Table S2 List of the top 50 ranked differently methylated regions (Genes, Promoters, CpG Islands, Tiling) obtained by the RnBeads Differential Methylation Analysis Supplementary file4 (XLSX 47 KB)

Genes (19): SLFN12, CRIPTO, FBLIM1, PFKP, PCDHGA1, KLHL9, CKMT1B, ATOH8, KLK15, NAT8, BCHE, LHX8, HLA-DPA1, FBXO47, FAM153A, CIMIP6, GABRG1, ARF4, SCHIP1
Column: 40618_2022_1915_MOESM4_ESM.xlsx-Promoters-symbol

Genes (30): NKX2-5, FGF8, MDM2, ATF2, ATP1B3, SMAD2, GNAI3, EGR1, NCOA1, LHCGR, NSD1, GRB2, TSHB, SFTPB, SMAD4, SIN3A, SLC26A4, F2R, FOXI1, AKT2, CREB1, CREB3L3, PRKACB, RASGRP1, RXRG, PIK3CA, SUZ12, ATP1A3, GPX6, TP53
Column: 40618_2022_1915_MOESM6_ESM.xlsx-hypo-Unnamed_1
Caption: Supplemental Table S4 Results of prioritization analyses carried out considering hypothyroidism as a unique disease term on the genes that resulted “hypo-epimutated” or “hyper-epimutated” only in cases Supplementary file6 (XLSX 14 KB)

Genes (30): MAPK10, FSHB, GNAI1, CGA, PML, H3C4, SLC30A7, FOXI1, SFTPB, PLCG2, MEF2A, NCOA3, NCOR1, SLC7A8, GNA11, PDGFA, NRAS, PSMC6, CDC73, SLC46A1, SLC6A11, SLC2A14, KCNJ11, SLC26A4, RAC1, HDAC3, SMAD3, H4C9, PSMD14, POR
Column: 40618_2022_1915_MOESM6_ESM.xlsx-hyper-Unnamed_1

Paper: PMC9859866
